Paper: PMC10573003
Gene lists read by software from the paper's tables and supplementary files (Rummagene). Names were converted to human gene symbols, whatever the organism studied; row order is not kept.

Column: ijms-24-14710.nxml--Markers
Caption: The antibodies used for the markers and dilutions in this study are listed in **Table 5**  Markers, specifications, and dilutionsIL-1βIL-4IL-5IL-6IL-10IL-13IL-17TNF-αIFN-γMMP-9MMP-12TGF-βiNOSNF-κB
Genes (8): IL10, IL13, IL17A, IL4, IL5, IL6, MMP12, MMP9
